Paper: PMC11527871
Source: Rummagene, which extracts columns of genes from supplementary tables. Genes are given as human symbols even where the study used another organism, and not in the table's order.

Column: 41598_2024_78255_MOESM1_ESM.docx-3-Protein_names
Genes (24): ADARB1, FLOT1, GNA11, GOLGB1, HINT2, HK2, LLGL2, LTF, LYZ, MVB12A, NOL7, PARN, PIP, PIP4K2B, POLD3, PURB, RRAS2, SLC25A32, SLC30A1, SULT1A4, TMA7, TRIOBP, UBXN4, ZNF320

Column: 41598_2024_78255_MOESM2_ESM.xlsx-sheet1-gene_name
Genes (772): AAAS, AARS1, ABCA5, ABHD12, ABHD3, ACAD9, ACADM, ACAT1, ACBD4, ACBD5, ACD, ACP2, ACSL4, ACTB, ACTN3, ADAM15, ADAM9, ADGRE1, ADH5, ADK, ADSL, AFDN, AGFG1, AGPAT1, AGRN, AHSA1, AK5, AKR1C3, ALDH3A2, ALDH3B1, ALDH7A1, ALPK1, AMPD2, AMPD3, ANK1, ANKFY1, ANKMY1, ANKRD1, ANKRD11, ANKRD20A1, ANKRD26, ANXA2, ANXA3, ANXA7, AP1B1, AP3D1, AP3M2, AQP1, ARFGAP2, ARHGEF10L, ARID1A, ARID1B, ARID4B, ARMCX3, ARNT2, ARRB2, ASAH1, ASB13, ASNS, ATF2, ATF7IP2, ATG16L2, ATG4B, ATG4D, ATM, ATP5F1D, ATP6V1B2, ATRIP, ATRX, B3GALNT1, B4GALNT1, BBS9, BCAP31, BCAS3, BCAT1, BEX2, BICRAL, BLM, BLTP2, BMP1, BRD10, BROX, BRWD1, BSCL2, BUB1B, C12orf75, C2CD3, CACHD1, CACNA2D3, CACNB3, CAD, CADPS2, CANX, CAPN15, CAPN5, CBFA2T2, CC2D2A, CCDC117, CCDC14, CCDC32, CCDC51, CCDC57, CCDC82, CCDC88A, CCL20, CCN1, CCNA1, CCPG1, CCT2, CCZ1, CD46, CD63, CD9, CDC25C, CDC42SE1, CDCA7, CDIN1, CDK10, CDK11A, CDK14, CDK5RAP1, CDK5RAP3, CDYL, CELSR1, CEMIP2, CEP120, CEP170B, CEP20, CEP290, CERS2, CFAP57, CHD1L, CHD4, CHMP1A, CHMP4A, CHN1, CHST14, CHST15, CIAO3, CIAPIN1, CLASP1, CLIP1, CLN6, CLTA, CLVS1, CMC2, CMTM3, COASY, COBLL1, COG2, COPA, COPS4, CORO1C, COX14, COX18, COX20, CPA4, CPNE1, CPSF6, CPT2, CRELD1, CRYL1, CSNK1G1, CSNK2A1, CSNK2A2, CSTPP1, CTBP1, CTNND1, CTSD, CUL2, CUL7, CUX1, CYBC1, CYFIP2, CYP1B1, CYP2J2, DCP2, DDB2, DDHD2, DDX41, DDX42, DDX5, DDX56, DECR1, DENND3, DEPDC5, DEPP1, DHRS13, DHX16, DIO2, DIS3L, DMTF1, DMXL2, DNAJC13, DPH2, DRC12, DRG2, DSE, DST, DTNB, DTWD2, DTX2, DUT, DYSF, E2F5, ECI2, EI24, EIF4G1, EIF4G2, ELAPOR1, ELAPOR2, ELOVL5, ELOVL7, ELP1, ELP3, ELP5, EML4, ENAH, ENO1, EPB41, EPB41L2, ERCC3, ERI2, EXOC3, EXOC4, EXOC5, FAM135A, FAM156A, FAM169A, FAM185A, FAN1, FANCL, FANCM, FBXL5, FBXW7, FDFT1, FDXR, FGF14, FHDC1, FHL1, FIG4, FLI1, FLII, FPGS, FRS2, FXR1, FZD6, GABBR1, GALK2, GALNT11, GANAB, GARS1, GASK1B, GATB, GDAP1, GDE1, GDPD3, GET1, GLDC, GMPPA, GNAI2, GNB1, GNB2, GNE, GOT2, GRHL1, GRID1, GRIPAP1, GRN, GSDMB, GSS, GTF3A, GUF1, GYG2, H3-3A, HABP4, HACL2, HAP1, HARS1, HAUS1, HAUS7, HBS1L, HDAC8, HDHD2, HECW1, HERC2, HERPUD1, HHAT, HMBOX1, HMGN1, HNF1B, HNRNPA1L3, HNRNPC, HNRNPDL, HOXB3, HRH1, HSD17B4, HSPA12A, HSPA8, HUWE1, IDH1, IFI16, IFT56, IGSF8, IKBKB, IL17RC, IL17RD, IL1RN, IMPDH1, INF2, INTS11, INTS4, INTS8, IPO4, IPO5, IQCE, IQCJ-SCHIP1, ISCU, ISL2, ITGA2, ITPK1, ITPRID2, ITSN1, ITSN2, JAK1, JKAMP, JMJD6, JPH2, KAT6B, KCNMA1, KDM2B, KDM5B, KDM5C, KDM6A, KICS2, KIF2C, KIFBP, KIFC3, KLHL13, KMT2A, KMT2E, KRT15, KYNU, L3MBTL1, LARS1, LEMD2, LEPR, LGALS8, LHPP, LIMCH1, LIMK1, LIN37, LMBR1L, LMNA, LMO2, LMO7, LRRFIP2, LRSAM1, LTBP3, LUC7L2, LZTR1, M6PR, MACF1, MACIR, MACROD2, MAPK3, MAPK8, MAPK8IP3, MAPKAPK3, MARCHF6, MATK, ME2, MED13L, MED17, MEF2C, MEF2D, MEFV, MELK, MESD, METTL5, MFGE8, MFSD8, MGME1, MGST3, MICU1, MIF4GD, MIGA1, MILR1, MKLN1, MLH1, MLLT10, MMAA, MME, MPDU1, MPP1, MRPL4, MRPL9, MSH6, MSI2, MSL3, MSR1, MSRB3, MSTO1, MTERF4, MTO1, MTR, MUC20, MUCL1, MXI1, MYG1, MYH14, MYL6B, MYO5A, MYO6, MYRF, N4BP2L2, NADK2, NAPA, NAPB, NARF, NAV3, NBEA, NBL1, NBPF11, NCAPH, NDUFA3, NEDD4L, NEIL2, NF2, NFE2L2, NFS1, NHS, NIBAN1, NKAPD1, NLN, NLRP3, NOL10, NOL11, NOL8, NOS1, NOTCH2, NPEPPS, NPHP1, NR1H2, NSD2, NUCLEOLIN, NUP107, NUP85, NUP98, OCIAD1, OGFOD1, OGFOD2, OPA1, ORAI2, OSBPL9, OXA1L, P2RY6, PAM, PARN, PARP10, PBRM1, PCBP2, PCCA, PCCB, PCID2, PCNX1, PDE2A, PDE7A, PDE9A, PDPK1, PEAR1, PEPD, PEX5, PGM3, PHGDH, PHLDB1, PHLDB2, PHTF1, PIGN, PIGT, PIK3CB, PIK3R2, PKD2, PKM, PKMYT1, PKN1, PLAT, PLCB4, PLEKHA5, PLEKHG3, PLEKHG4, PLLP, PLOD2, PMEPA1, PMPCA, POC1A, POC5, POFUT2, POGZ, POLI, POLK, POLR1D, POLR1E, POLR2B, POLR2M, POLR3H, PPIL2, PPM1M, PPP1R7, PPP2R5D, PPP4C, PPP4R1, PPRC1, PPWD1, PRIMPOL, PRKAG2, PRKG1, PRMT5, PROS1, PRPS1, PSG9, PSMC1, PSMD1, PSMD13, PSME3IP1, PSRC1, PTK7, PTPN21, PUF60, PVR, QPRT, QTMAN, QTRT1, R3HDM1, RAB1A, RAB5C, RABEPK, RABGGTB, RAD23A, RAD51AP1, RAD54L, RAP1GAP, RARG, RBM42, RCL1, RGMB, RGPD8, RHOC, RHPN1, RHPN2, RIOK3, RNASEH2B, RND3, RNF130, RNF39, RNF41, RNH1, RPA2, RPE, RPL23, RPL26L1, RPL29, RPL3, RPL4, RPP40, RPS15A, RPS2, RPS23, RPS24, RPS27A, RPS3A, RPS6KC1, RPUSD3, RTN1, RTN2, RTTN, S100A16, SACS, SAMHD1, SARAF, SATB1, SATB2, SCAMP3, SCARB1, SCARB2, SCN8A, SCRN3, SCYL3, SDR39U1, SEC14L1, SEC14L2, SEC23A, SEC61A2, SEMA4C, SEMA4D, SEPTIN2, SETD4, SFR1, SGTB, SH2B1, SHMT2, SHROOM1, SIN3A, SINHCAF, SIRAL2, SIRT3, SIRT5, SLC16A3, SLC22A17, SLC24A1, SLC25A19, SLC25A3, SLC25A32, SLC35A3, SLC35E2B, SLC43A3, SLC46A1, SLC52A2, SLC60A2, SLC67A2, SLC9A6, SLMAP, SMARCA2, SMARCB1, SMARCE1, SMC1A, SMPD1, SMPD4, SNX18, SNX27, SORBS1, SOS2, SP110, SP3, SPAG1, SPATS2L, SPG7, SPIDR, SPIN3, SSR1, STARD10, STAU2, STS, STT3A, SUN2, SUV39H2, SYNGR2, SYT14, TAF15, TAF1A, TAF8, TAGLN2, TARDBP, TBC1D1, TBC1D15, TBC1D31, TCF12, TCF4, TCTN1, TEAD2, TFG, THOC6, TIAM1, TJP2, TLCD3A, TMBIM1, TMBIM6, TMEM214, TMEM44, TMEM63B, TMEM64, TMEM8B, TMEM9, TMOD2, TMTC1, TNFAIP8, TNIK, TNIP1, TNPO2, TOX4, TP53BP1, TP53I11, TPCN2, TPP1, TPP2, TRAF3, TRAK1, TRANK1, TRERF1, TRIM6, TRIM69, TSC1, TSEN15, TSEN2, TSPAN3, TTC3, TUBA1B, TUBA4A, TUBGCP6, TUG1, TYMP, UBC, UBE2A, UBE2D3, UBE2J2, UBE2V1, UBE4B, UBL4A, UBR4, UCHL1, UQCC1, UQCRC2, USP42, USP54, USP6, USP8, UTP4, UVSSA, VDAC3, VIPAS39, VPS35, VPS45, VPS72, WASHC2C, WDR18, WDR25, WDR45, WDR90, WDSUB1, WEE1, WRNIP1, XYLB, YIPF1, YTHDF3, ZBTB14, ZC3H7A, ZCCHC7, ZDHHC7, ZDHHC8, ZEB2, ZFAND5, ZFP30, ZFPM2, ZKSCAN5, ZMYND8, ZNF133, ZNF143, ZNF17, ZNF202, ZNF211, ZNF226, ZNF257, ZNF274, ZNF275, ZNF322, ZNF326, ZNF385A, ZNF462, ZNF480, ZNF525, ZNF550, ZNF571, ZNF616, ZNF664, ZNF7, ZNF718, ZNF84, ZRANB3, ZSCAN18, ZSCAN2, ZSCAN31, ZWILCH
